Source: Rummagene, which extracts columns of genes from supplementary tables. Genes are given as human symbols even where the study used another organism, and not in the table's order.

Genes (26): ATP6V0A4, CACNA1D, CDH23, CDKN1B, CLIC5, CNTN5, COL11A2, COL2A1, COL4A3, DIAPH1, KCNQ4, LOXHD1, LRIG1, LRP2, MARVELD2, MKKS, MYO15A, MYO3A, OTOF, OTOG, PCDH15, SLC26A4, SLC26A5, TMC1, TSPEAR, USH1C
Column: mmc4.xlsx-Table_S3-Unnamed_20; mmc4.xlsx-Table_S3-Unnamed_21

Genes (12): COL11A2, HEXB, MKKS, MYO15A, MYO1A, MYO6, OTOG, SLC52A3, SOD1, TMPRSS3, TSPEAR, TUB
Column: mmc4.xlsx-Table_S3-Unnamed_25; mmc4.xlsx-Table_S3-Unnamed_26; mmc9.xlsx-Table_S8-Unnamed_9; mmc9.xlsx-Table_S8-Unnamed_10

Genes (6): ATP6V0A4, GJB6, LRP2, MARVELD2, OTOF, OTOG
Column: mmc4.xlsx-Table_S3-Unnamed_30; mmc4.xlsx-Table_S3-Unnamed_31; mmc9.xlsx-Table_S8-Unnamed_18; mmc9.xlsx-Table_S8-Unnamed_19

Genes (5): CDH23, GJB6, MYO15A, MYO3A, OTOA
Column: mmc4.xlsx-Table_S3-Unnamed_35; mmc4.xlsx-Table_S3-Unnamed_36

Genes (9): ICAM1, LRP2, MARVELD2, MYO1A, MYO7A, OTOA, OTOG, PGAP1, TMC1
Column: mmc4.xlsx-Table_S3-Unnamed_40; mmc4.xlsx-Table_S3-Unnamed_41; mmc9.xlsx-Table_S8-Unnamed_30; mmc9.xlsx-Table_S8-Unnamed_31

Genes (17): CCDC50, CDH23, CHRNA9, CHRNB2, COL4A3, GJB2, GJB6, ICAM1, KCNQ1, LRP2, MYO6, OTOA, OTOG, P2RX2, SOD1, TECTA, USH1C
Column: mmc4.xlsx-Table_S3-Unnamed_45; mmc4.xlsx-Table_S3-Unnamed_46; mmc9.xlsx-Table_S8-Unnamed_21; mmc9.xlsx-Table_S8-Unnamed_22

Genes (15): CDH23, CEACAM16, COCH, COL4A3, ESPN, LOXHD1, LRP2, MYO15A, MYO3A, NAV2, OTOG, SLC17A8, SLC26A5, TSPEAR, WFS1
Column: mmc4.xlsx-Table_S3-Unnamed_50; mmc4.xlsx-Table_S3-Unnamed_51

Genes (6): CCDC50, ESPN, OTOG, SOD1, TSPEAR, WFS1
Column: mmc4.xlsx-Table_S3-Unnamed_55; mmc4.xlsx-Table_S3-Unnamed_56; mmc9.xlsx-Table_S8-Unnamed_27; mmc9.xlsx-Table_S8-Unnamed_28

Genes (8): COL4A3, DCDC2, LRP2, MYO1A, OTOA, SLC17A8, SLC52A3, TPRN
Column: mmc4.xlsx-Table_S3-Unnamed_60; mmc4.xlsx-Table_S3-Unnamed_61

Genes (13): CCDC50, COL11A1, COL4A3, DIAPH1, LOXHD1, LRIG2, LRP2, MYO15A, MYO3A, NAV2, OTOA, PGAP1, TMPRSS3
Column: mmc4.xlsx-Table_S3-Unnamed_70; mmc4.xlsx-Table_S3-Unnamed_71; mmc9.xlsx-Table_S8-Unnamed_48; mmc9.xlsx-Table_S8-Unnamed_49

Genes (15): CEACAM16, CHRNA9, CLRN1, COL11A2, LRIG2, MYO15A, MYO6, NHERF1, OTOA, OTOG, TECTA, TPRN, TSPEAR, WDR1, ZNF354A
Column: mmc4.xlsx-Table_S3-Unnamed_75; mmc4.xlsx-Table_S3-Unnamed_76; mmc9.xlsx-Table_S8-Unnamed_39; mmc9.xlsx-Table_S8-Unnamed_40

Genes (14): CDH23, CDKN1B, COL4A3, KIT, LRP2, MYO15A, OTOA, OTOG, PCDH15, SLC26A4, SLC26A5, TMPRSS3, TSPEAR, TUB
Column: mmc4.xlsx-Table_S3-Unnamed_80; mmc4.xlsx-Table_S3-Unnamed_81; mmc9.xlsx-Table_S8-Unnamed_42; mmc9.xlsx-Table_S8-Unnamed_43

Genes (6): GJB2, KCNQ1, MYO15A, MYO1A, TPRN, ZNF354A
Column: mmc4.xlsx-Table_S3-Unnamed_85; mmc4.xlsx-Table_S3-Unnamed_86; mmc9.xlsx-Table_S8-Unnamed_45; mmc9.xlsx-Table_S8-Unnamed_46

Genes (19): CDH23, COL4A3, GJB2, HOMER2, KCNQ1, LHFPL5, LOXHD1, LRP2, MARVELD2, NAV2, OTOF, PGAP1, PJVK, ROR1, SLC17A8, SLC26A5, SRRM4, TECTA, TMIE
Column: mmc11.xlsx-Table_S10-Table_S10_Convergent_sites_in_hearing-related_genes_between_toothed_whales_and_different_ancestral_branches_of_bats_across_116_mammals_Related_to_Figure_1; mmc11.xlsx-Table_S10-Unnamed_1
Caption: on the ancestral branches of nonecholocating Old World fruit bats (Figures S4B and S4C; **Table S10. Convergent sites in hearing-related genes between toothed whales and different ancestral branches of bats across 116 mammals, related to Figure 1**)  Table S10. Convergent sites in hearing-related genes between toothed whales and different ancestral branches of bats across 116 mammals, related to Figure 1

Genes (19): CNTN5, COCH, COL11A1, COL11A2, COL4A3, CRYM, GJB2, LRIG1, MARVELD2, MYO15A, MYO1A, MYO3A, NIPBL, OTOA, OTOF, OTOG, TECTA, TMPRSS3, TSPEAR
Column: mmc11.xlsx-Table_S10-Unnamed_3; mmc11.xlsx-Table_S10-Unnamed_4

Genes (5): CNTN5, COL2A1, EML2, SLC26A4, SLC26A5
Column: mmc11.xlsx-Table_S10-Unnamed_6; mmc11.xlsx-Table_S10-Unnamed_7

Genes (21): CACNA1D, CDH23, CLIC5, CNTN5, COL11A1, DIAPH1, GRXCR1, HOMER2, KCNQ1, KIT, LOXHD1, LRIG1, MYO7A, NAV2, OTOF, PCDH15, PGAP1, PJVK, SRRM4, TMPRSS3, USH1C
Column: mmc11.xlsx-Table_S10-Unnamed_12; mmc11.xlsx-Table_S10-Unnamed_13

Genes (408): ABCA12, ABCA5, ABCC10, ABCC4, ABCF3, ACAN, ACAP3, ACD, ACER3, ACP5, ACSF3, ACSL5, ACSS3, ADAMTS1, ADCK5, ADGRD1, ADGRG3, ADGRL4, AFF1, AFTPH, AKAP13, AKNA, ALAS1, ALPK3, ANKRD10, ANXA3, AOPEP, AP5Z1, ARFGAP2, ARHGAP45, ARHGDIG, ARHGEF17, ARHGEF37, ARID5A, ARMCX2, ARSG, ASCC1, ASTN1, ATF3, ATF7IP, ATG2B, ATP13A3, ATP8A2, AXDND1, B3GAT1, BAIAP3, BCAR3, BCO1, BFSP1, BICD1, BIRC3, BLM, BLTP2, BNC2, BRD7, C1QTNF1, C1RL, C2CD3, C9, CALCOCO1, CAPN5, CASP8, CCDC14, CCDC158, CCDC171, CCDC184, CCDC81, CCDC88B, CCSER2, CCT2, CD180, CD79B, CDC25B, CDCP2, CDH1, CDK14, CEP135, CEP162, CFAP52, CFAP70, CFLAR, CFTR, CHAT, CHCHD7, CHCT1, CHST8, CHST9, CLDN12, CLDN14, CLDN20, COL12A1, COL1A2, COL20A1, COL7A1, COL9A3, CPVL, CPZ, CREBRF, CSF3R, CTRC, CUBN, CUL7, CUL9, CWC27, CYREN, DAGLB, DCAF12, DCBLD2, DCST1, DDX60, DENND3, DHCR7, DHX37, DIDO1, DIS3L2, DISP1, DLL4, DNAH8, DNAJC13, DNAL1, DNASE1, DOK2, DPAGT1, DPP6, DRC4, DSP, EARS2, ECSIT, EDN2, EEF2K, EFNB3, EIF4EBP1, ELF4, ELOVL7, ELP5, EMILIN1, ENPP3, ERO1B, ESAM, ESYT1, FAM131B, FAM13B, FAT2, FCRLA, FGF5, FMN1, FMO2, FOSB, FOXK1, FSD2, FTSJ3, G6PC3, GAB2, GAB3, GABRD, GCDH, GJC1, GLRA2, GNG4, GOLGA3, GP6, GPAT2, GPD2, GPLD1, GPR17, GPR31, GPRC5D, GPRIN1, GRIA2, HABP2, HACD4, HAPLN3, HDAC4, HIPK4, HIVEP2, HSD11B2, HSD17B7, HSPBP1, HTR3B, IFIH1, IFT25, IGSF10, IL23A, INTS1, IRF2BP1, ITPKB, ITPR2, KAT6A, KCNV2, KIAA0586, KIF22, KLHL40, KMT2C, KPNA7, KRT15, KRT4, KY, L1CAM, LAMA3, LAMA4, LAMB3, LAMC3, LAP3, LBP, LBR, LCAT, LEMD2, LIFR, LIG4, LLGL1, LRRC8E, LTBP2, LTBR, LTO1, LUM, LYPD3, LYST, MAJIN, MAMDC4, MATN3, MBOAT2, MCOLN3, MCPH1, MCTP2, MED12, MEI1, MEP1A, MERTK, MIGA1, MME, MMP13, MMP25, MRM2, MRPL20, MSH2, MYBPC1, MYCBP2, MYH11, MYH9, MYO15B, MYO19, MYT1, NANOS3, NCAPH, NDUFS5, NEDD4, NINL, NIPAL2, NMUR1, NMUR2, NNMT, NOC2L, NOSTRIN, NOXO1, NPFFR2, NPHS2, NQO2, NUMA1, OBSL1, OCA2, OFD1, PADI1, PAPPA2, PARP12, PDCD1, PDE1A, PDE4DIP, PDXK, PDZRN4, PGAP2, PHF20L1, PIGR, PIK3C2B, PIK3R6, PITPNB, PIWIL4, PKD2, PKHD1L1, PLEKHB1, PLEKHG6, PLIN1, PNLIP, POLI, POMT1, POU2AF2, PPARGC1B, PPM1H, PPP1R17, PPP1R27, PPP1R3A, PROM2, PROSER1, PRR14L, PRRC2C, PRSS53, PRUNE2, PSMC2, PTBP1, PTK2B, PTPN13, PTPN22, QRICH2, RAD9A, RBKS, RBMX2, RECQL, REV3L, RIBC2, RIMBP2, RIPOR3, RPGRIP1, RPUSD4, RTN3, RYR1, S1PR4, SAMD11, SCN11A, SCNN1B, SEC16A, SEC24B, SEC31B, SECISBP2, SEMA7A, SENP2, SERPINA7, SFT2D2, SGIP1, SH3BP4, SHC1, SIT1, SLC25A12, SLC27A6, SLC30A2, SLC36A2, SLC37A2, SLC38A1, SLC39A8, SLC3A1, SLC40A1, SLC68A1, SLC7A1, SLC7A5, SLC9A1, SLC9A2, SMPDL3A, SMYD5, SNCAIP, SNX29, SPICE1, SRI, SSUH2, ST14, STARD13, STEAP3, STYXL2, SUN2, SVEP1, SYP, TBATA, TBC1D8, TDRD6, TG, TIMP1, TIMP4, TLR1, TLR4, TLR6, TMBIM1, TMEM51, TMEM63C, TMEM71, TMPRSS11E, TNRC18, TOM1, TP53BP1, TP63, TRAPPC8, TRH, TRIM3, TRIM36, TRIM42, TRPV1, TSC2, TSC22D2, TSHZ3, TSPAN13, TSPAN8, TTC29, UBAC1, UEVLD, UNC5B, UNC5CL, USP42, VAV1, VIT, VWA5B2, WARS2, WDR54, WDR91, WDSUB1, WIPF1, XXYLT1, YAE1, ZBTB10, ZFYVE16, ZNF32, ZNF496, ZPBP
Column: mmc5.xlsx-Table_S4-Table_S4_Convergent_sites_in_nonhearing_genes_between_different_branches_across_27_mammals_Related_to_Figure_1
Caption: divergent sites for the hearing-related and nonhearing genes between the branches I and III (**Tables S4**)  Table S4. Convergent sites in nonhearing genes between different branches across 27 mammals, related to Figure 1

Genes (407): ABCA12, ABCA5, ABCC10, ABCC4, ABCF3, ACAN, ACAP3, ACD, ACER3, ACP5, ACSF3, ACSL5, ACSS3, ADAMTS1, ADCK5, ADGRD1, ADGRG3, ADGRL4, AFF1, AFTPH, AKAP13, AKNA, ALAS1, ALPK3, ANKRD10, ANXA3, AOPEP, AP5Z1, ARFGAP2, ARHGAP45, ARHGDIG, ARHGEF17, ARHGEF37, ARID5A, ARMCX2, ARSG, ASCC1, ASTN1, ATF3, ATF7IP, ATG2B, ATP13A3, ATP8A2, AXDND1, B3GAT1, BAIAP3, BCAR3, BCO1, BFSP1, BICD1, BIRC3, BLM, BLTP2, BNC2, BRD7, C1QTNF1, C1RL, C2CD3, C9, CALCOCO1, CAPN5, CASP8, CCDC14, CCDC158, CCDC171, CCDC184, CCDC81, CCDC88B, CCSER2, CCT2, CD180, CD79B, CDC25B, CDCP2, CDH1, CDK14, CEP135, CEP162, CFAP52, CFAP70, CFLAR, CFTR, CHAT, CHCHD7, CHCT1, CHST8, CHST9, CLDN12, CLDN14, CLDN20, COL12A1, COL1A2, COL20A1, COL7A1, COL9A3, CPVL, CPZ, CREBRF, CSF3R, CTRC, CUBN, CUL7, CUL9, CWC27, CYREN, DAGLB, DCAF12, DCBLD2, DCST1, DDX60, DENND3, DHCR7, DHX37, DIDO1, DIS3L2, DISP1, DLL4, DNAH8, DNAJC13, DNAL1, DNASE1, DOK2, DPAGT1, DPP6, DRC4, DSP, EARS2, ECSIT, EDN2, EEF2K, EFNB3, EIF4EBP1, ELF4, ELOVL7, ELP5, EMILIN1, ENPP3, ERO1B, ESAM, ESYT1, FAM131B, FAM13B, FAT2, FCRLA, FGF5, FMN1, FMO2, FOSB, FOXK1, FSD2, FTSJ3, G6PC3, GAB2, GAB3, GABRD, GCDH, GJC1, GLRA2, GNG4, GOLGA3, GP6, GPAT2, GPD2, GPLD1, GPR17, GPR31, GPRC5D, GPRIN1, GRIA2, HABP2, HACD4, HAPLN3, HDAC4, HIPK4, HIVEP2, HSD11B2, HSD17B7, HSPBP1, HTR3B, IFIH1, IFT25, IGSF10, IL23A, INTS1, IRF2BP1, ITPKB, ITPR2, KAT6A, KCNV2, KIAA0586, KIF22, KLHL40, KMT2C, KPNA7, KRT15, KRT4, KY, L1CAM, LAMA3, LAMA4, LAMB3, LAMC3, LAP3, LBP, LBR, LCAT, LEMD2, LIFR, LIG4, LLGL1, LRRC8E, LTBP2, LTBR, LTO1, LUM, LYPD3, LYST, MAJIN, MAMDC4, MATN3, MBOAT2, MCOLN3, MCPH1, MCTP2, MED12, MEI1, MEP1A, MERTK, MIGA1, MME, MMP13, MMP25, MRM2, MRPL20, MSH2, MYBPC1, MYCBP2, MYH11, MYH9, MYO15B, MYO19, MYT1, NANOS3, NCAPH, NDUFS5, NEDD4, NINL, NIPAL2, NMUR1, NMUR2, NNMT, NOC2L, NOSTRIN, NOXO1, NPFFR2, NPHS2, NQO2, NUMA1, OBSL1, OCA2, OFD1, PADI1, PAPPA2, PARP12, PDCD1, PDE1A, PDE4DIP, PDXK, PDZRN4, PGAP2, PHF20L1, PIGR, PIK3C2B, PIK3R6, PITPNB, PIWIL4, PKD2, PKHD1L1, PLEKHB1, PLEKHG6, PLIN1, PNLIP, POLI, POMT1, POU2AF2, PPARGC1B, PPM1H, PPP1R17, PPP1R27, PPP1R3A, PROM2, PROSER1, PRR14L, PRRC2C, PRSS53, PRUNE2, PSMC2, PTBP1, PTK2B, PTPN13, PTPN22, QRICH2, RAD9A, RBKS, RBMX2, RECQL, REV3L, RIBC2, RIMBP2, RIPOR3, RPGRIP1, RPUSD4, RTN3, RYR1, S1PR4, SAMD11, SCN11A, SCNN1B, SEC16A, SEC24B, SEC31B, SECISBP2, SEMA7A, SENP2, SERPINA7, SFT2D2, SGIP1, SH3BP4, SHC1, SIT1, SLC25A12, SLC27A6, SLC30A2, SLC36A2, SLC37A2, SLC38A1, SLC39A8, SLC3A1, SLC40A1, SLC68A1, SLC7A1, SLC7A5, SLC9A1, SLC9A2, SMPDL3A, SMYD5, SNCAIP, SNX29, SPICE1, SRI, SSUH2, ST14, STARD13, STEAP3, SUN2, SVEP1, SYP, TBATA, TBC1D8, TDRD6, TG, TIMP1, TIMP4, TLR1, TLR4, TLR6, TMBIM1, TMEM51, TMEM63C, TMEM71, TMPRSS11E, TNRC18, TOM1, TP53BP1, TP63, TRAPPC8, TRH, TRIM3, TRIM36, TRIM42, TRPV1, TSC2, TSC22D2, TSHZ3, TSPAN13, TSPAN8, TTC29, UBAC1, UEVLD, UNC5B, UNC5CL, USP42, VAV1, VIT, VWA5B2, WARS2, WDR54, WDR91, WDSUB1, WIPF1, XXYLT1, YAE1, ZBTB10, ZFYVE16, ZNF32, ZNF496, ZPBP
Column: mmc5.xlsx-Table_S4-Unnamed_1

Genes (118): ADAMTS12, ADAMTS2, ADCY5, AGBL5, ALDH3A2, ARHGEF10L, ARID3A, ARMC6, BNIPL, CACNG6, CCDC66, CDH13, CENPW, CIAO3, CNDP2, CNOT12, COG6, COL4A1, DCTN1, DDI1, DEPDC1, DHX34, DHX9, DMXL1, DNAJC13, DOCK10, DOK3, DOP1B, EPHB3, FAM184A, FARP1, FAT4, FHIT, FNIP1, GAA, GLDC, GLIS1, GLMP, GTPBP3, GTPBP4, HCN1, HMGCR, HSPA9, IGSF1, IKZF5, ING5, JAKMIP3, KCNQ2, KIAA1958, KIF1B, KLHL12, KLHL6, LDLR, LENG8, LTBP2, LYST, MAEA, MAGEB18, MASTL, MATN2, MRPS12, MTTP, MYT1, NCBP3, NDUFA10, NIPA1, NLRX1, NPY1R, NUP155, PATL1, PCNX3, PDXDC1, PEPD, PGM2, PHTF2, PIK3C2B, PLEKHG1, PLEKHG4, PRDM16, PSEN2, PTGDR2, PUSL1, RABEP2, RALGAPB, RC3H1, RETSAT, RNF125, RNH1, RORB, RPRD2, RPTOR, SAMD8, SCYL2, SDK2, SH3TC2, SLC20A1, SLC7A9, SMARCA4, SMC1B, SMYD4, SPTA1, STK36, SYT6, TAP1, TBC1D32, TBC1D9B, TEAD2, TERT, TESK1, TJP2, TMCC1, TMEM62, TRIP4, UBA1, URGCP, ZMYND10, ZNF236, ZNF689
Column: mmc5.xlsx-Table_S4-Unnamed_5; mmc5.xlsx-Table_S4-Unnamed_6

Genes (690): AATF, ABCC10, ABCD4, ABCF1, ABHD14B, ABHD16B, ABHD17A, ABRAXAS1, ACADSB, ACAN, ACAP3, ACOD1, ACOT11, ACP1, ACP2, ACTL7A, ADAD1, ADAM15, ADAM18, ADAMTS17, ADAMTS18, ADAMTS20, ADAMTS6, ADAMTS9, ADCK1, ADCY10, ADCY3, ADCYAP1R1, ADD1, ADD2, ADGRD1, ADGRF1, ADGRF5, AGMO, AIP, AK7, AKAP13, AKT1S1, ALAS1, ALB, ALDOB, ALG2, AMPD3, ANAPC1, ANGEL1, ANKLE1, ANKLE2, ANKRD6, ANKS3, ANPEP, ANXA1, ANXA7, AP3B1, APOB, ARHGAP32, ARHGEF11, ARHGEF16, ARHGEF2, ARHGEF25, ARL14EP, ART1, ASB10, ASPN, ATAD2, ATE1, ATG4B, ATG7, ATOSB, ATP10B, ATP13A4, ATP2B4, ATP6V1D, ATP8A2, ATR, ATXN7, AXDND1, B4GALT4, BACE2, BAG3, BAIAP3, BBOF1, BCAM, BCKDK, BEND7, BIRC3, BLZF1, BMP5, BRD8, BRPF3, C10orf71, C14orf39, C19orf67, C1orf185, C2CD3, C6, CA14, CA3, CA5A, CA7, CALB2, CASKIN1, CATSPER3, CAVIN2, CBLN3, CCDC110, CCDC14, CCDC146, CCDC63, CCDC88B, CCDC92, CCIN, CCL20, CCPG1, CCR4, CCR7, CD163, CDADC1, CDC6, CDCA5, CDH1, CDH19, CDKL3, CDKN1A, CEP57, CFAP126, CFAP65, CFAP70, CFP, CHCT1, CHID1, CHST12, CHUK, CIB2, CIITA, CIMAP1A, CIMIP1, CIT, CIZ1, CLCC1, CLCN1, CLDN9, CLGN, CLSTN1, CMKLR1, CNNM4, CNTFR, COG3, COL12A1, COL17A1, COL1A2, COL27A1, COL4A2, COL6A6, COMT, CORO1A, CREB3L1, CREG1, CRHR2, CRIM1, CRIP3, CRISPLD2, CROCC, CSF1, CSF3R, CSRP3, CTH, CTSF, CTSZ, CWF19L1, CYP27A1, CYP46A1, CYP7A1, CYTH4, DAAM2, DAPK1, DBF4, DCHS1, DCLRE1A, DDX1, DDX55, DENND4A, DGKQ, DHX32, DHX57, DHX9, DIDO1, DMAC2, DNAJC2, DNAJC6, DNM3, DRC9, DRD1, DSC2, DSCC1, DSG3, DSN1, DTNB, DYNC2LI1, DZIP1, EDN2, EFCAB6, EFHB, EFNA1, EGFLAM, EHMT1, EIF2AK3, EIF3B, EIF3H, EIF5B, ELAPOR1, ELF5, ENDOD1, ENPP2, EPHA1, EPHA4, EPYC, ERCC6L, ERO1A, EVC2, FAAH, FAM114A1, FAM117A, FAM184A, FAM193A, FAM78A, FANK1, FAT2, FAT4, FDXR, FER1L6, FERMT3, FGR, FNDC8, FOXJ1, FRAS1, FRS2, FRYL, GABPB2, GALNT11, GALR1, GAMT, GANC, GARIN3, GBGT1, GDPD3, GDPD5, GIGYF1, GJA5, GNL1, GNL3L, GOLGA4, GOLIM4, GPAM, GPATCH8, GPD1, GPLD1, GPR160, GPR55, GPR87, GRAMD2B, H6PD, HAAO, HABP2, HAL, HASPIN, HAUS3, HBEGF, HELZ, HEPH, HERPUD1, HGS, HHATL, HHIPL1, HIBCH, HORMAD1, HORMAD2, HPS1, HSPA4, HTATSF1, HTT, HYCC1, IDH1, IFIH1, IGF1, IGSF10, IL1A, IL1RAP, INCA1, INHA, INHBC, INTS1, IPO8, IQUB, IRF8, ITGA2, ITIH5, IYD, IZUMO1R, JAK3, JMJD1C, KAT2B, KCNAB3, KCNMB1, KCNN1, KCNT2, KDM5A, KIAA1958, KIF23, KIF27, KIRREL1, KIRREL2, KMO, KMT2C, KRT19, KRT4, KRT84, KYAT1, LAMA3, LAMC3, LANCL2, LBR, LEPR, LIG1, LINGO4, LIPG, LMBRD1, LNX1, LRFN4, LRP2BP, LRRC18, LRRC23, LRRC52, LRRFIP2, LRWD1, LTBP2, LXN, LYST, M6PR, MAMLD1, MAP3K20, MAP4K1, MAP7D3, MARF1, MASP2, MAST4, MASTL, MATN3, MBOAT1, MCOLN3, MELTF, MEP1B, MFSD8, MGA, MKNK1, MLH1, MLLT6, MMRN2, MMS22L, MOGAT2, MPDZ, MPHOSPH9, MPP1, MPP3, MRE11, MREG, MRM2, MROH2B, MRPS5, MST1, MTCL1, MTERF2, MTHFR, MTTP, MYCBPAP, MYL1, MYO10, MYO15B, MYO18B, MYO1F, MYO1H, MYOF, MYOM1, NADK, NAT10, NBAS, NDUFB4, NELFE, NFAT5, NFATC2IP, NFE2L2, NFKBIB, NID2, NIN, NINL, NIPSNAP2, NKPD1, NKX3-1, NLE1, NLRC5, NME7, NNT, NOL8, NOS3, NOTCH3, NPHS1, NRDE2, NSMCE4A, NUBP2, NUP160, NUTM1, OCIAD1, OCRL, ODAD1, OPLAH, OR51E1, OSMR, OTUD4, OVGP1, PACRGL, PADI1, PAH, PAK1IP1, PAK4, PAN3, PARK7, PCCA, PCED1B, PCYT1A, PCYT2, PDE3B, PDGFRL, PDHX, PGLYRP2, PHC1, PHF20L1, PHF3, PHKG1, PHLDB1, PHTF1, PIAS1, PIGF, PIGG, PIGR, PIK3C2A, PIK3R6, PIM1, PIP5K1A, PITPNA, PITPNM1, PITRM1, PITX3, PIWIL4, PKHD1, PKHD1L1, PKMYT1, PLAAT5, PLCE1, PLEKHA7, PLEKHB1, PLEKHG6, PLEKHH1, PLK4, PLPPR1, PLTP, PMEL, POLDIP3, POLR1A, POLR3G, POSTN, PPARA, PPM1F, PPM1J, PPP2R5D, PRC1, PRF1, PRKD1, PRKG2, PRPF6, PRXL2A, PTCD2, PTPN12, PTPN13, PTPRJ, PXDN, PYGL, PYGM, QRICH2, RAB34, RADX, RAI14, RANBP3, RASGEF1C, RASSF10, RBBP8, RDH11, REV1, REV3L, REXO2, RFX2, RGL2, RHAG, RIMBP2, RIOK1, RIPOR3, RMDN3, RMP64, RNF20, RNF212B, RNF4, RO60, ROCK1, ROS1, RPA1, RPGRIP1, RTKN, RTN3, RTN4IP1, RTTN, RUBCN, RWDD2B, SAC3D1, SACK1C, SAMD4A, SAMM50, SASS6, SAXO1, SAYSD1, SBF1, SCARB2, SCML2, SCNN1G, SCRN3, SDK1, SDK2, SEC14L1, SEC14L3, SEC16A, SEC16B, SEC24B, SELE, SEMA4A, SEMA4B, SERAC1, SERINC2, SETD6, SETDB1, SETX, SGIP1, SH3BP5L, SLC12A4, SLC13A1, SLC14A2, SLC15A1, SLC15A2, SLC16A6, SLC18A1, SLC24A4, SLC35B4, SLC36A2, SLC38A8, SLC39A12, SLC41A3, SLC44A5, SLC4A7, SLC5A8, SLC6A14, SLC71A2, SLC7A11, SLCO4C1, SLIT1, SLIT2, SMC1B, SMPDL3A, SMYD4, SNX22, SOAT2, SORL1, SP7, SPAG17, SPEF1, SPG11, SPINK1, SPOCD1, SPRYD4, SPTLC3, SRCIN1, SSX2IP, STAB2, STAT6, SUN3, SV2C, SVEP1, SWSAP1, SYT4, SYTL3, SZT2, TASOR, TAT, TATDN1, TBATA, TBC1D10C, TBX4, TBXT, TCF25, TCF3, TCHP, TCIM, TCTN3, TDP2, TDRD12, TDRD7, TEKT5, TEX14, TGM2, THBS2, THBS4, TIMP2, TLR3, TLR6, TMC5, TMEM120B, TMEM131, TMEM242, TMPRSS13, TMTC1, TMX1, TNC, TNFAIP2, TNFRSF11A, TNFRSF9, TNFSF12-TNFSF13, TNIP3, TNR, TNS3, TOP2A, TOP2B, TOPBP1, TP53, TRAF3IP3, TRAF5, TRAK2, TRAPPC12, TRAPPC9, TRIP13, TRPM8, TRPV4, TSHZ1, TSPAN15, TTI1, TTI2, TUBGCP2, TXNDC12, TXNDC9, UBAP1, UMPS, UNC79, UNG, UQCRFS1, URB1, USP19, USP42, USP44, USP54, UTP20, UTP6, VARS1, VDR, VIPR1, VSIG10, VWA5B2, WDR7, WDR90, WDR97, XKRX, XPO6, XRCC5, YIF1A, YIPF2, ZBTB2, ZBTB49, ZFHX3, ZMPSTE24, ZNF366, ZNF382, ZNF407, ZNF644, ZNF646, ZNF831, ZNFX1, ZSWIM2
Column: mmc5.xlsx-Table_S4-Unnamed_10; mmc5.xlsx-Table_S4-Unnamed_11

Genes (930): A4GNT, ABCA1, ABCA12, ABCA5, ABCB10, ABCB7, ABCB8, ABCB9, ABCC2, ABHD10, ABHD14B, ABHD16B, ABI3BP, ACER2, ACKR3, ACR, ACRBP, ACSF2, ADAM19, ADAM22, ADAM8, ADAMTS10, ADAMTS4, ADAT1, ADCY6, ADCYAP1R1, ADD1, ADGRL2, ADNP2, ADPGK, ADRB2, AGBL2, AGBL5, AGGF1, AHDC1, AK5, AK7, AKAP11, AKAP13, AKAP3, AKAP9, ALCAM, ALPK3, AMER1, ANGPTL4, ANKEF1, ANKRD12, ANKRD22, ANKRD24, ANO6, ANXA7, AP3B2, AP5M1, AP5Z1, APOB, AQP3, ARAP1, ARFGEF2, ARFGEF3, ARG1, ARHGAP17, ARHGAP22, ARHGDIB, ARHGEF10L, ARHGEF12, ARHGEF16, ARHGEF17, ARHGEF37, ARID4B, ARID5B, ARSI, ASAP2, ATAD2, ATF7IP2, ATG4B, ATM, ATP12A, ATP7A, ATP8A2, B4GALT3, BAG5, BAZ2A, BCDIN3D, BCL7A, BCL7B, BCL9L, BCOR, BHLHE40, BICC1, BLTP2, BLZF1, BMX, BOD1L1, BPIFA3, BRF2, BSN, BTN1A1, C1orf185, C22orf23, CAD, CAMK1G, CAMSAP1, CARD14, CASP6, CASP8AP2, CATSPERD, CBLIF, CC2D1B, CC2D2A, CCDC112, CCDC122, CCDC127, CCDC14, CCDC148, CCDC152, CCDC171, CCDC181, CCDC198, CCDC63, CCDC83, CCDC88B, CCDC88C, CCND1, CCP110, CCR4, CCR8, CCT3, CCT5, CD101, CD109, CD151, CD40, CD6, CD74, CDC37, CDC42BPB, CDC42EP1, CDH1, CDH15, CDH4, CDHR3, CDK3, CENPE, CEP135, CEP164, CEP170, CEP250, CEP350, CEP85, CEP89, CERS4, CFAP100, CFAP43, CFAP58, CFAP91, CFTR, CHCT1, CHD1L, CHGA, CHID1, CHRM5, CHRNA3, CHTF18, CIB2, CIMAP1A, CIMAP1D, CIMIP1, CISH, CLCN1, CLMN, CLRN2, CLSTN1, CNDP1, CNGA4, CNST, CNTNAP4, CNTRL, COL12A1, COL13A1, COL18A1, COL1A2, COL20A1, COL24A1, COL3A1, COL4A1, COL6A6, COL7A1, COX15, CPA6, CPAP, CPB1, CPT1B, CREB3L1, CREB3L2, CRIP3, CSF1, CSMD2, CSMD3, CSRNP1, CSRNP3, CTU2, CUBN, CXCL9, CYP4F22, DAB2, DAP3, DAXX, DBH, DBT, DCHS2, DCLRE1B, DCP1A, DCPH1, DCTN1, DCTN6, DDIT4, DDX47, DDX54, DEF8, DENND3, DGAT1, DHRS9, DHTKD1, DIABLO, DICER1, DIS3L2, DIXDC1, DLK1, DLL4, DNAAF1, DNAAF11, DNAI2, DOCK8, DPH7, DPM3, DPP4, DPP6, DPP9, DRC4, DRC7, DUS1L, DYNC2I1, DYNC2LI1, DYNLT5, DZIP1, E2F8, ECHS1, EDC4, EDRF1, EEA1, EEF2K, EFCAB6, EGFR, EGR2, EHF, EIF4E1B, ELANE, ELL3, EME1, EMILIN2, EML1, ENTPD5, EPAS1, EPB41L2, EPCAM, EPDR1, EPRS1, EPSTI1, ERMN, ESYT1, EVI5L, EXO1, EXOSC7, F13A1, F2RL1, F2RL2, FAM131C, FAM135B, FANCC, FANCD2, FAT4, FBF1, FBLN7, FCHO1, FER1L6, FFAR2, FGD2, FILIP1L, FLT3, FLVCR1, FNIP2, FRAS1, FREM2, FRY, FSCN2, FSD1, FSD2, FUBP3, FUNDC2, G2E3, GABRQ, GAD2, GAK, GALNT5, GAPDHS, GAR1, GCAT, GDF9, GET4, GFM2, GFRA3, GGCX, GGT7, GLIS2, GNA15, GNPAT, GNRHR, GOLGA1, GOLGA4, GOLGA5, GOLGB1, GOLM2, GP2, GP6, GPATCH3, GPATCH4, GPD1, GPR137B, GPR155, GPR156, GPR83, GPRC5A, GRIP2, GRK2, GRP, GSE1, GSN, GTF2I, GTPBP3, GUCY2C, GUF1, GZMA, HABP4, HAPLN1, HARS2, HAUS5, HAVCR2, HEATR6, HELZ, HHIPL1, HID1, HLA-DMA, HMGB3, HPS5, HSD17B7, HTR2B, HTR3A, HTR6, HTT, IBSP, ICE1, ICOS, IDO2, IFT54, IFT88, IGDCC3, IGF2R, IGLON5, IGSF1, IL12A, IL17RC, IL36RN, IL5, ILDR2, IMMP1L, IMPG1, INPP4A, INPP5E, INPP5F, INTS1, INTS6, INTS7, INTS8, IQCN, IRAK3, ISG20L2, IST1, ITGA2, ITGA2B, ITGA4, ITGA5, ITGA9, ITGAE, ITGB5, ITSN2, IZUMO1R, JADE1, KANK4, KARS1, KCNH8, KCNK1, KCNQ3, KDM6A, KDM8, KHK, KIAA0319L, KIAA0586, KIAA0930, KIAA1671, KIF11, KIF16B, KIF17, KIF18A, KL, KLHDC9, KLHL30, KLHL8, KMT2A, KMT2C, KMT5B, KSR1, LAD1, LAMC2, LAMC3, LAT, LCORL, LCP2, LDAF1, LDLR, LGR4, LMCD1, LPAR2, LPIN1, LPIN2, LPO, LRG1, LRP1, LRRC19, LRRC69, LRRC71, LRRIQ3, LRRK1, LTBP3, LTF, LTN1, LTO1, LVRN, LYPD3, LYPD4, LYST, LZTS2, MADD, MAL, MAMDC2, MAML1, MANEA, MAP1A, MAP1B, MAP3K4, MAPKBP1, MARCHF10, MARCO, MARK1, MASP1, MBOAT2, MCCC1, MCM3AP, MCMDC2, MCTP2, MEI1, MEIOB, METTL14, METTL26, MFAP5, MFHAS1, MISO1, MKI67, MLF1, MMRN1, MMUT, MOCS3, MOG, MON1B, MPP3, MRPL19, MRPS15, MRPS25, MRPS6, MSH6, MST1, MTBP, MTCL1, MTMR7, MTSS1, MVD, MVP, MYBPC3, MYCBPAP, MYDGF, MYH11, MYH3, MYO18B, MYO1H, MYOM2, MYOT, MYT1, MZB1, N4BP3, NAV3, NBEA, NCAM1, NCAPH, NCF2, NCKAP5, NCKAP5L, NCLN, NDC1, NDUFB2, NEDD1, NEFM, NEO1, NES, NETO1, NEU1, NFE2L1, NFRKB, NHEJ1, NHSL1, NID1, NIN, NIPAL1, NKD1, NLRP3, NME7, NNMT, NOL6, NOL9, NOP14, NOTCH2, NOTCH3, NOX3, NOXO1, NPHP4, NPTX2, NR4A1, NRDC, NT5E, NUGGC, NUP133, NUP155, NUP210, NUP210L, NUP88, NWD2, NXPH3, NYAP1, ODR4, OLFML3, OPLAH, OS9, OSBPL11, OSER1, OSMR, OTUB2, OTUD4, OTULINL, P2RX4, P2RY6, P3H1, PADI1, PAMR1, PAPLN, PARD3, PARD6A, PARP12, PCM1, PCNX4, PCSK4, PDCD11, PDE12, PDE1A, PDF, PDGFA, PDZD2, PECAM1, PES1, PEX14, PFAS, PFKL, PGAM5, PGAP6, PGM2, PHACTR2, PIGG, PIGT, PIGU, PIK3R6, PITPNM2, PIWIL2, PKHD1, PKHD1L1, PKIB, PLB1, PLBD1, PLEKHA6, PLEKHG4, PLEKHG6, PLPP7, PLXNA4, PLXNC1, PM20D2, PML, PNLIP, POC1A, POGK, POLA2, POLD1, POLE, POLH, POLR1G, POLR1H, POLRMT, POMT1, POSTN, PPA2, PPIC, PPP1R13B, PPP1R16A, PPP1R37, PPP6R2, PPRC1, PPWD1, PRDM14, PRDM16, PREPL, PRIMPOL, PRKCQ, PRKG2, PRODH2, PROKR2, PROM2, PROSER2, PSAP, PTBP3, PTCH2, PTGDR, PTGES2, PTPDC1, PTPN13, PTPRB, PTPRU, PTPRZ1, PXDN, PXK, PYGM, RABEPK, RADX, RANGAP1, RASGRP4, RBM26, RBM33, RBM44, RBMX2, RDH13, RELL2, RELT, RENBP, RESF1, REV1, RFX3, RGR, RGS1, RGS12, RGS20, RGS5, RGS9, RHBDD1, RHBDL3, RIBC2, RIC1, RIMBP2, RMND1, RNASE10, RNF138, RNF17, RNF212B, RSRP1, RTL6, RWDD2A, RYR1, SACK1E, SAMD4A, SANBR, SARDH, SASS6, SAXO4, SCLT1, SCLY, SCN3A, SCN8A, SEC14L3, SEC16A, SEC16B, SEC23IP, SEC24B, SEC24D, SEMA4B, SEMA4F, SEMA6A, SERINC1, SERPINA7, SESN2, SETD3, SGPP2, SH2D3C, SH3D19, SHROOM2, SHROOM4, SIAH3, SIPA1L2, SIRT2, SIRT6, SKAP2, SKIC3, SLC10A3, SLC12A4, SLC12A8, SLC13A1, SLC16A6, SLC16A9, SLC20A1, SLC25A42, SLC26A7, SLC26A9, SLC28A1, SLC33A2, SLC36A1, SLC39A11, SLC39A12, SLC44A2, SLC44A5, SLC45A1, SLC4A2, SLC5A12, SLC5A8, SLC6A19, SLC6A20, SLC8A3, SLC9A2, SLC9A3, SLC9A8, SLC9C1, SLCO1C1, SLCO2B1, SLIT1, SLIT2, SLIT3, SMAD1, SMG9, SMPD2, SMPDL3B, SNAP91, SND1, SNRNP70, SNX31, SOFU1, SP6, SPAG16, SPAG17, SPAG5, SPATS1, SPINDOC, SPINT2, SPMAP2, SPMIP10, SPNS3, SPRY4, SPTBN2, SRRT, SS18L1, SSX2IP, ST6GALNAC4, STAM2, STARD13, STK32A, STN1, STRA8, STYXL2, SUN2, SVEP1, SVOP, SVOPL, SYNE3, SYNGR4, SYNPO2, SYTL2, SYTL4, TAC3, TACC2, TAF1C, TAPT1, TARBP1, TASOR, TBC1D8B, TBL3, TBXAS1, TDO2, TDRD6, TDRKH, TECPR1, TECPR2, TEKT3, TENT2, TEPSIN, TESMIN, TET2, TEX14, THSD4, TIAM1, TIAM2, TIFAB, TJP3, TLL2, TLR2, TLR3, TMC5, TMEM132D, TMEM150B, TMEM174, TMEM182, TMEM184B, TMEM247, TMEM267, TMPRSS15, TNFRSF11B, TNFRSF8, TNMD, TNN, TNRC18, TNRC6C, TNS3, TOM1L1, TOM1L2, TOR1AIP1, TOX4, TP53BP1, TPMT, TPRA1, TRAF3IP3, TRANK1, TRAP1, TRIM11, TRIM45, TRIM58, TRIM59, TRIO, TRMT10C, TRPM7, TSC22D1, TSC22D2, TSHZ1, TSHZ2, TSHZ3, TSSK4, TTC28, TTC5, TTF2, TTLL4, TTLL7, TUBGCP6, TXLNB, TXNDC11, UBE2T, UBE4B, UBXN2B, UBXN6, UGGT2, UNC45B, UNC79, UNC93B1, UPF2, UQCRB, URB1, URGCP, USF3, USP10, USP43, USP45, USPL1, UTP3, VARS1, VCAN, VIL1, VPS41, VPS9D1, VWA7, VWF, WDR33, WDR4, WDR90, WNK2, WWC1, XRCC3, XYLT1, YTHDF1, ZBTB25, ZC2HC1A, ZC3H7A, ZCCHC14, ZCCHC2, ZFAND2A, ZFP64, ZNF18, ZNF236, ZNF276, ZNF318, ZNF335, ZNF407, ZNF483, ZNF496, ZNF516, ZNF518A, ZNF532, ZNF655, ZNF667, ZNF750, ZNF777, ZNF800, ZNFX1, ZP2
Column: mmc5.xlsx-Table_S4-Unnamed_15

Paper: PMC8980745 (part 25 of 35)
